Gene lists read by software from the paper's tables and supplementary files (Rummagene). Names were converted to human gene symbols, whatever the organism studied; row order is not kept.

Genes (10): F8, F7, F9, F5, F11, F10, F3, ATP5PF, F12, F2
Column: v1.xml-Table_5-Functions

Paper: PMC13568395
